Source: Rummagene, which extracts columns of genes from supplementary tables. Genes are given as human symbols even where the study used another organism, and not in the table's order.

Genes (18): GABRA1, GABRA2, GABRA3, GABRA4, GABRA5, GABRA6, GABRB1, GABRB2, GABRB3, GABRE, GABRG1, GABRG2, GABRG3, GABRP, GABRQ, GABRR1, GABRR2, GABRR3
Column: v1.xml-TABLE_1-Gene

Paper: PMC2847512
